Gene lists read by software from the paper's tables and supplementary files (Rummagene). Names were converted to human gene symbols, whatever the organism studied; row order is not kept.

Genes (12): FAU RPS13 RPS15 RPS17 RPS18 RPS19 RPS20 RPS21 RPS23 RPS24 RPS25 RPS28
Column: ct4c00642_si_002.pdf-0-S8

Paper: PMC11360136
